Paper: PMC5241227
Source: Rummagene, which extracts columns of genes from supplementary tables. Genes are given as human symbols even where the study used another organism, and not in the table's order.

Column: mmc6.xlsx-Sheet1-Supplemental_Table_7_CLEAR_sites_in_promoter_region_of_genes_related_to_mitochondria_biogenesis_and_glucose_metabolism
Caption: site on the GLUT1, GLUT4, nNOS, NRF1, NRF2, and TFAM promoters are listed in **Table S7**  Table S7. CLEAR Sites in Promoter Region of Genes Related to Mitochondria Biogenesis and Glucose MetabolismRelated to Figures 2 and 7. Position and sequence of TFEB binding site on the GLUT1, GLUT4, nNOS, TFAM, NRF1 and NRF2 promoter
Genes (5): TFAM SLC2A1 SLC2A4 NRF1 NOS1
